Gene lists read by software from the paper's tables and supplementary files (Rummagene). Names were converted to human gene symbols, whatever the organism studied; row order is not kept.

Genes (93): CCL28 RAB3GAP2 CAMK4 R3HDM1 FBXO3 TPP2 RBM27 KRAS NAA15 PHIP SEC63 GOSR2 ZNF331 PPM1B APPL1 LRCH1 CCNT2 USP16 STX18 JMJD1C STIM2 WDR20 NCOR1 RETREG1 SREK1 DNAJC27 GALNT11 FAM133B CHD1 TCERG1 CDC37L1 FBXO11 WDR59 U2SURP NAA25 THUMPD3 PLA2G12A GXYLT1 KLHL20 FANCI PPP4R3A RB1CC1 GCC2 MMS22L PHF14 CNOT2 CEBPZ PPP1R12A MLLT1 YTHDC2 TBC1D15 CYB5R4 CCSAP ACVR1B PRXL2A JMY EIF3J ATP2B1 HBS1L SCPEP1 TNRC18 KPNA5 BTBD8 BAZ2B RPS6KB1 NUP54 INPP5F TRIM33 BCLAF1 PDS5B RBPJ LDAH SIK2 ATP8A1 ATAD5 MOB1B MAP2K6 ERBIN ACADSB SLMAP CKAP2 USP30 ZNF292 HNRNPA1L2 NUP107 TENT4B RBM34 KIZ ASAP1 CEP85L GPHRA AMMECR1 ODF2L
Column: 41598_2023_49135_MOESM1_ESM.xlsx-darkgrey-SignGenes; 41598_2023_49135_MOESM1_ESM.xlsx-darkgrey-symbol; 41598_2023_49135_MOESM1_ESM.xlsx-darkgrey-ENSG
Caption: not identify any differentially expressed genes (DEGs) (Supplementary Materials Fig. E2 and Supplementary Data **S1**)  Supplementary Information 1

Genes (154): DAGLB HSPH1 NCKAP1L TYW3 PARP6 RNF20 TM9SF1 ZNF557 PELP1 CORO2A TSLIG3A KMT2B KDM5A PAK1IP1 MFAP1 RNF214 BRD9 GPATCH11 CDC5L SAFB2 CCDC43 C2CD2L COG4 BRD8 JRKL NAT10 LZIC CTNNBL1 ABHD11 MTIF3 KPNA4 IFIH1 DCHS1 LEO1 MIEF1 CES2 FCGBP IFFO2 ACAD9 PHAX VKORC1L1 TES DEPDC5 CTR9 EMC2 TUBA4A NOP56 PIGBOS1 GPATCH4 ABCA2 MED26 AAR2 MLEC RUSC1 XRCC1 TYW2 DBR1 ZNF583 ERLEC1 IWS1 ZKSCAN1 PUS3 PA2G4 SARS1 GBP2 POU2F2 IFNAR2 RTL10 NSUN4 RMP64 LASP1NB ZNF200 SH2B1 ASB1 NARS1 ZC3H13 GPATCH2L FEM1A DDX52 TIMM21 AMPD3 HSD17B8 CBR3 CCDC174 SARM1 CWC22 TRMT10B KCNK6 ZNF740 TMEM192 C19orf12 IL21R ARL3 MAPK8IP3 SLC38A7 EGLN2 CCDC71 ZNF808 TSNAX ZBTB18 MESD C14orf93 CPSF3 KLHDC4 ALG12 USP5 MIMS1 SNAPC1 SLK CBR1 LTA TTF1 THRAP3 MCM8 TBC1D25 ZNFX1 SBNO1 LSG1 DIS3L FBXO44 ARHGAP30 SFXN4 MAN1A2 KLHL22 TBC1D31 WBP1L ZRSR2 POLL KRI1 SYNRG GATAD2A ZNF791 TTI1 INTS13 C2CD2 FTSJ3 ARMC7 RBM23 TMCO1 ZNF586 CD101 ERICH1 IFIT1 LYRM2 CTCF RING1 ABCF1 CDC27 DHRS12 SART3 TRIM5 LUZP1 USP42 LGALS8
Column: 41598_2023_49135_MOESM1_ESM.xlsx-darkred-SignGenes; 41598_2023_49135_MOESM1_ESM.xlsx-darkred-ENSG
Caption: not identify any differentially expressed genes (DEGs) (Supplementary Materials Fig. E2 and Supplementary Data **S1**)  Supplementary Information 1

Genes (155): EGLN2 PIGBOS1 INTS13 MIMS1 NSUN4 LZIC THRAP3 SNAPC1 RING1 TSLIG3A KDM5A ZNF200 MAPK8IP3 ARL3 TIMM21 POU2F2 CORO2A KRI1 GPATCH4 ABCF1 ASB1 LMF1 CTR9 FCGBP SART3 CES2 SARM1 DAGLB CCDC174 TYW2 IFIH1 ZC3H13 RMP64 LSG1 ZNF586 SARS1 TBC1D25 SBNO1 NOP56 CBR1 KMT2B SFXN4 ZKSCAN1 TMEM192 EMC2 GBP2 MAN1A2 KLHL22 TSNAX LASP1NB DEPDC5 JRKL COG4 PARP6 FTSJ3 BRD9 ARHGAP30 BRD8 IL21R CTNNBL1 DHRS12 HSPH1 TTF1 GPATCH11 CWC22 MTIF3 CCDC43 LTA TUBA4A DBR1 LUZP1 IWS1 WBP1L USP42 C2CD2 MCM8 TYW3 USP5 MLEC SYNRG MED26 TM9SF1 FEM1A NARS1 ALG12 XRCC1 ZNF583 IFIT1 ZNF791 TES IFNAR2 CCDC71 GPATCH2L MESD ARMC7 ZNF557 ZBTB18 KLHDC4 ZNF740 CTCF TRIM5 TRMT10B DCHS1 ZNF808 KCNK6 KPNA4 DIS3L MFAP1 PUS3 RTL10 LGALS8 SAFB2 CBR3 AMPD3 CDC27 TBC1D31 CD101 C2CD2L NAT10 CDC5L PAK1IP1 LYRM2 CPSF3 NCKAP1L DDX52 HSD17B8 ABHD11 GATAD2A TTI1 IFFO2 ABCA2 LEO1 SLK PHAX MIEF1 ZRSR2 SLC38A7 TMCO1 C19orf12 RBM23 AAR2 ERLEC1 FBXO44 VKORC1L1 RUSC1 POLL C14orf93 ERICH1 ZNFX1 ACAD9 SH2B1 RNF20 PA2G4 PELP1 RNF214
Column: 41598_2023_49135_MOESM1_ESM.xlsx-darkred-symbol
Caption: not identify any differentially expressed genes (DEGs) (Supplementary Materials Fig. E2 and Supplementary Data **S1**)  Supplementary Information 1

Genes (129): SLC25A29 SCARB2 TXNDC5 LYN PRDX4 SHTN1 MAP3K20 MRPS27 PAX5 JCHAIN LEPROT HLA-DRA MNDA POLR2F KBTBD11 NTAN1 POMGNT1 CLEC12A RGS18 GALNS NRGN CEBPD RILPL2 SPECC1 MEF2C COG6 CD79A PPBP TUBB1 RAB31 HLA-DPA1 TYMS FGR KATNBL1 HLA-DQA1 MKI67 SLC29A2 THEMIS2 LILRB3 PHB2 TMT1A KIAA0930 HLA-DRB1 TOP2A SKAP2 TM9SF4 CD74 REEP3 UQCC1 CHFR ID2 MZB1 BANK1 KBTBD3 MPEG1 FCN1 EEPD1 CYB5R3 CXXC5 S100A8 SHMT2 PLEKHA2 SPATS2 POU2AF1 CPVL PPP2CB DUSP6 CAVIN2 TYROBP EIF1AY WDFY4 GNS VCAN BCL6 HLA-DPB1 LILRB2 HLA-DMB MS4A1 HLA-DMA CYP2R1 NOAZFP TRIB1 PF4 HBB FGL2 PPP1R14B CYBB HLA-DQB1 ERMARD MARCHF1 HBA2 MS4A6A CEP43 COL5A3 PCLAF TMEM135 JPT1 ESRRA FIG4 TNF NINJ2 SPPL2A TOM1 ENTPD1 URB1 IGSF6 S100A9 LYZ DSE FCER1G RIC8B LIMS1 NAGA CST3 UBR7 BCL11A RHOQ IRF8 TNFAIP2 AKIP1 PLEKHM3 PRDM1 HLA-DRB5 TCF4 TNFRSF17 BASP1 CPNE5 BPNT1 TOR3A
Column: 41598_2023_49135_MOESM1_ESM.xlsx-darkturquoise-SignGenes; 41598_2023_49135_MOESM1_ESM.xlsx-darkturquoise-symbol; 41598_2023_49135_MOESM1_ESM.xlsx-darkturquoise-ENSG
Caption: not identify any differentially expressed genes (DEGs) (Supplementary Materials Fig. E2 and Supplementary Data **S1**)  Supplementary Information 1

Genes (450): PGM3 TUT4 TRIM25 MTERF1 BLZF1 TXNDC16 PPP1R21 IFI44L AP1AR BTAF1 SACS VPS13B IFI16 H1-4 PTER MUC20 WASHC2A ITGA6 VPS13C GLMN FAM120B RNF144A STX12 BIRC3 MMACHC HEATR5B CCDC14 WDR12 RAB22A INO80D RNF34 NBPF9 SESN3 TEFM ZNF407 WASL AGPS EFCAB13 SETD2 MIA2 AGGF1 PUS10 DOCK11 EPHB4 RESF1 KLHL6 RSRP1 FRS2 USP9X ATF6 USP14 TRAPPC8 TMEM87B LIAS TTC27 BBS7 HEATR1 EML5 ZNF81 ZFYVE9 ACTR6 PARD6B TMEM165 BTBD10 RC3H2 INVS HELZ MNAT1 SGMS1 GFM1 ZNF184 NDUFS1 TTN DNAJB12 CCDC171 AVL9 FNDC3A PPWD1 MPHOSPH9 ZNF25 PIKFYVE CEP78 CERT1 TXK UTRN PAK2 URI1 PRR14L XPNPEP3 COMMD5 DCTN4 ERCC6L2 TASOR ZMYM4 ATE1 MAML2 SAMD9L ARAP2 ACSL3 WWP1 ZNF566 NCK1 TAF4B MARCHF3 SSX2IP TMEM245 DTWD1 EXOC6B BAG5 ZNF354C ELK4 LOC102724159 DHX9 KIDINS220 TCF12 RBM12B ING5 TRAT1 EXOC5 DDX17 SERINC5 BMS1 PTPRC KIAA0586 RSAD2 RPAP3 CSGALNACT2 GLS HNRNPR ZNF33A HELB PIBF1 PARP9 PAXIP1 TAOK1 FBXW8 OXNAD1 BTLA POGK LARP4 DGKH STX6 AP3B1 CDK19 PARP14 PUS7L PANK3 LMLN MFSD6 ZNF195 POLD3 SAMD3 ZNG1B MAGOHB VEZT SLFN5 IGF1R DBT RNF19A CUL1 TRNT1 TRAPPC6B KLHDC10 AHCTF1 IRAK1BP1 M6PR LRRC58 RORA LMBRD2 FGFR1OP2 STK39 GART CHML METTL2A MED14 CDC42BPB COG5 EPSTI1 SENP6 ATXN7L3B PHF11 ZMYM1 PIGN TTBK2 PHLPP2 EIF2S1 WDR44 GEN1 RASA2 SUMO4 TTC13 IPO7 FAF2 SNX4 POLA1 XPO5 RMND1 NEDD1 EIF2AK2 MARF1 KIF16B ANGEL2 OMA1 BLTP1 SENP1 MORC3 HMGXB3 GNL3 PMS1 RBM15 JAK2 VPS4B ZCCHC2 NPEPPS PRDM2 DHX40 SPAG9 TUBGCP5 RAD51B EIF4ENIF1 DPYD CRCP PPP1R12B SETX MITD1 BCOR ZNF718 ATF2 CSNK2A1 SYNE2 PPHLN1 HMGN2 GPRIN3 ECPAS BBX SLC35A3 AQR SECISBP2L XRN1 PRPF39 GTF2I ZNF675 N4BP2 HSPA4 KPNA3 BRD1 CSNK1G3 ZRANB2 MORC4 SLX4IP CLK4 ZNF708 CHORDC1 KLHL5 UBR5 VAPB ANKRD36 N4BP1 SNX9 RABGAP1 SENP2 WDR19 GPBP1 RAB3GAP1 EDEM3 CAMK2G TNIK PDS5A ZNF544 OSBPL1A PSMC6 MED1 FAM107B BTN3A1 RECQL NOL11 UBXN2A DNAJC13 SP1 ZNF721 ABCD2 CEP192 SH3GLB1 HIPK3 MIA3 CCDC122 BACH2 TIMMDC1 GPALPP1 LONRF1 UBN2 ZNF510 NFE2L3 COPB2 RCL1 PTCD2 BZW2 CBX1 ZNF37A STK17A ADNP RMDN1 NOC3L ZNF654 EPN2 TSTD2 URB2 SYNJ1 PBX3 QSER1 WBP11 GSAP ABCC4 MYCBP2 PARP8 ZC3H7A AKAP10 LNPEP ICE1 MX2 SEL1L USP40 ASH1L B3GNT2 TTC39B TRMT11 SRPK1 RLIM SMYD4 ERCC4 UTP18 THAP5 H1-2 ERCC6 ZBTB38 MTRFR ASXL2 VPS13D SPATA13 TOP2B CEP170 BICRAL ZNF680 LARS1 RALGAPB ITCH NFAT5 PDE3B FYRD1 ATM DOP1A KIF13B ASCC3 PEX1 CREB1 HIVEP1 CEP57L1 KMT2A ST8SIA4 DHX32 TSHZ2 SLC16A10 RC3H1 FKTN TRAF3 OXSR1 ARHGAP12 DCAF1 PBRM1 SMC5 LTN1 IBTK PDZD8 VRK2 DYNC2H1 HP1BP3 CRNKL1 SKIL TAF1 DOCK10 UBE4A DDX10 CENPK USP47 MAP2K4 UTP20 DGKE C11orf58 ZBTB1 EDRF1 NFIX ZNF75D ZC3H10 ZFY EMSY EXOC1 SNX14 XAF1 FAN1 WASHC2C SLFN12L ARFGEF2 PARN CLN5 YBX1 NIN CD96 USP37 CYP20A1 DDX60L RASA1 RUFY2 IPCEF1 SLF2 KIF27 HERC3 TEX10 BLTP2 RANBP2 DDX60 SNAPC3 ALKBH8 THAP12 ZNF441 CEP97 SYNJ2BP SOS2 CAST HOOK3 HEATR3 ZFP30 TMEM131 CCDC141 SOS1 ZNF189 WDR73 FXR1 DYRK1A RLF ZNF638 XRCC4 METTL14 PDIA3 SF3B1 RIPK1 SAMD9 USP33 SCAF8 TARBP1 GUF1
Column: 41598_2023_49135_MOESM1_ESM.xlsx-green-SignGenes; 41598_2023_49135_MOESM1_ESM.xlsx-green-ENSG
Caption: not identify any differentially expressed genes (DEGs) (Supplementary Materials Fig. E2 and Supplementary Data **S1**)  Supplementary Information 1

Genes (450): HOOK3 TEFM CUL1 TRAF3 KIF13B EPHB4 FYRD1 VPS13D WDR73 PTCD2 UTP20 PTER WWP1 DHX9 DDX17 NOL11 SUMO4 ERCC6 ECPAS CHORDC1 ANKRD36 LOC102724159 BLTP1 SAMD3 PBX3 KIF16B PTPRC BACH2 CERT1 AGPS INO80D PHLPP2 USP37 SYNE2 USP9X PUS10 OSBPL1A RASA1 BICRAL RUFY2 SENP2 ACTR6 DDX10 MNAT1 ARFGEF2 ERCC4 SRPK1 ARHGAP12 PMS1 TSHZ2 TSTD2 SAMD9L ST8SIA4 MYCBP2 GTF2I TEX10 DGKH POLA1 STX12 WDR19 GFM1 ATXN7L3B KIDINS220 NDUFS1 UBN2 EIF2S1 TAF1 SLC16A10 TTN FXR1 SCAF8 HEATR5B PANK3 MED1 PIBF1 DDX60 INVS ZNF75D N4BP1 CAST VEZT EPSTI1 BLTP2 DBT STK17A ATE1 AP3B1 SACS COPB2 VPS13B DPYD MFSD6 TASOR WDR44 CRNKL1 ICE1 XPNPEP3 DTWD1 CD96 XAF1 SPAG9 TRAPPC8 RPAP3 OXNAD1 TRAT1 HEATR3 SOS1 LARS1 KLHDC10 GEN1 SKIL EFCAB13 CCDC14 METTL14 FAF2 VPS4B RLIM RLF CDC42BPB CSNK1G3 IPCEF1 TTC27 TRNT1 NFIX EML5 MORC3 TTC39B LMBRD2 PDS5A TRMT11 HNRNPR EXOC5 ZNF184 ZNF638 TAF4B HELB SNX14 SENP6 XRCC4 TXK PUS7L SETD2 ASXL2 TRIM25 EIF4ENIF1 RAB22A IFI44L CLK4 ZC3H7A ZNF37A LMLN PPWD1 MORC4 AKAP10 ZBTB38 DCTN4 ZNF81 TTBK2 MIA3 NFE2L3 ZNG1B THAP12 ZNF25 ATM WASHC2A SEL1L SF3B1 AVL9 HSPA4 SLF2 NIN CBX1 IPO7 TMEM165 LIAS WASL ZNF189 VPS13C RCL1 PARD6B ABCD2 NOC3L RIPK1 KLHL6 RBM15 ZNF708 SP1 PRPF39 STK39 ZFY ZNF510 ZNF718 CLN5 GLS IFI16 URI1 DHX40 BBX AGGF1 CYP20A1 EXOC1 UBXN2A SLFN12L PDZD8 RMND1 MIA2 SOS2 SMC5 ZFYVE9 HMGXB3 ZNF195 ZC3H10 HELZ HMGN2 PGM3 ATF2 DDX60L ASCC3 GSAP WBP11 PPP1R12B PIGN BBS7 TMEM131 H1-4 LARP4 FNDC3A BRD1 ABCC4 AHCTF1 VRK2 NCK1 NEDD1 FBXW8 ADNP MARCHF3 SSX2IP PPHLN1 HERC3 RMDN1 PRR14L HIVEP1 ZNF441 UTP18 DOCK10 CREB1 URB2 SH3GLB1 PBRM1 BCOR FRS2 HP1BP3 EPN2 TMEM87B M6PR TXNDC16 SGMS1 TRAPPC6B TMEM245 AQR KIAA0586 POLD3 PSMC6 TUBGCP5 ZCCHC2 FAM120B DYRK1A B3GNT2 ATF6 BZW2 MTRFR WASHC2C CEP170 UBE4A UBR5 GNL3 LTN1 CRCP ACSL3 FAN1 ZMYM4 RNF34 METTL2A DNAJB12 TARBP1 C11orf58 KMT2A KLHL5 MAGOHB IRAK1BP1 JAK2 ZNF544 LRRC58 ZNF721 SLFN5 RNF144A GPALPP1 RAB3GAP1 SPATA13 VAPB FAM107B ANGEL2 SNAPC3 USP40 RORA RASA2 KPNA3 CENPK DOCK11 OXSR1 RESF1 YBX1 GLMN MAP2K4 GUF1 CEP57L1 PARP8 CCDC171 MED14 NPEPPS QSER1 ZNF33A ITGA6 PARN LNPEP RECQL PEX1 RSAD2 SETX ZNF654 RC3H1 TUT4 EXOC6B EDRF1 THAP5 ZNF407 PARP9 GPR21 COMMD5 ALKBH8 PAK2 USP14 RALGAPB CCDC141 AP1AR TNIK IGF1R PPP1R21 ZFP30 ZRANB2 DYNC2H1 PARP14 ZBTB1 RSRP1 BTLA ASH1L SLX4IP EIF2AK2 DCAF1 USP47 ZNF680 EMSY ZNF675 BAG5 SNX9 ELK4 RNF19A STX6 WDR12 TIMMDC1 EDEM3 PIKFYVE MUC20 OMA1 MARF1 CSNK2A1 ZMYM1 MTERF1 ING5 ZNF566 HIPK3 KIF27 BMS1 CEP192 USP33 LONRF1 XPO5 MITD1 XRN1 H1-2 DHX32 N4BP2 ZNF354C SENP1 HEATR1 PRDM2 IBTK GPBP1 MX2 NFAT5 UTRN SYNJ2BP NBPF9 DGKE BIRC3 MPHOSPH9 ARAP2 FGFR1OP2 BTBD10 GART CDK19 COG5 CHML CEP97 BTAF1 SLC35A3 TAOK1 PDE3B ERCC6L2 CSGALNACT2 BTN3A1 DOP1A RANBP2 BLZF1 PDIA3 SYNJ1 TTC13 RAD51B CCDC122 MAML2 PAXIP1 SAMD9 SMYD4 RC3H2 TOP2B SERINC5 DNAJC13 CAMK2G SESN3 RBM12B MMACHC SNX4 POGK FKTN PHF11 GPRIN3 TCF12 SECISBP2L CEP78 ITCH
Column: 41598_2023_49135_MOESM1_ESM.xlsx-green-symbol
Caption: not identify any differentially expressed genes (DEGs) (Supplementary Materials Fig. E2 and Supplementary Data **S1**)  Supplementary Information 1

Genes (198): ENTPD4 PDK1 FBXL17 POU5F2 LPP UHMK1 MBD5 USP3 ACVR2A ARL14EP ARID1B IL1RAP VPS13A MCPH1 EPB41 TMEM106B ZEB1 HECTD1 SLC16A7 CENATAC AUH OGA LRBA DHX36 CENPL RALGAPA1 SLC4A7 KIAA0232 UBE3A ALG13 USP34 MDM4 AGFG1 CTNND1 SEC23A N4BP2L2 AGK CLASP2 DCAF6 DIXDC1 TBP PTBP2 ANKRD36C DPYSL4 CENPC CDC14A PPIP5K2 ATR ABCA5 TNRC6B ATP7A HYCC1 HDAC4 STAG1 FBXL4 TASP1 IPO11 UBA5 PCCA PGAP1 CD2AP SENP7 ATAD2B UBR2 SLC25A24 MON2 MLLT3 COX18 LMBRD1 RNF115 THADA KDM5B STAG2 SLC33A1 PHKB SAMD12 ZNF644 TLE4 PSME4 RHOT1 PKN2 VMP1 FAM169A FBXL5 GOLGA8B SVIL NSD2 GOLM2 DENND4A RIC1 PAN3 MED13L SBF2 INTS2 BRCA2 UTY AP1G1 UBR3 H3-3A ZC2HC1A FRYL BRWD1 SUCO PAG1 SMYD3 ARID2 EML4 SEC24B EIF4G3 HELLS PIP5K1A UVRAG TJP2 SCFD1 RFX3 SMAD4 PCNX1 TRPM7 CLEC2D SSH2 ELMO1 ZFAND6 RICTOR CLOCK BRAF FIGNL1 INPP4B REV3L TAPT1 MYO9A USP32 RABGAP1L EXOC6 RCOR3 ATP13A3 PSPC1 USP15 ELAPOR2 POU2F1 WRN FAM89A PARG METTL15 FYN EXT1 CUL3 ANKRD44 HDAC8 SMCHD1 UBA6 CASK CBLB RPS6KA5 IRS1 NNT TSLIG3B PIK3CA SPAST G2E3 PIK3C3 TTC39C NAA20 PTPN4 KDM4C ZNF451 NEMP2 UBE4B UBASH3B AFF4 ANK3 THOC1 PATJ TASOR2 CNKSR2 STXBP5 ARIH1 ZFYVE16 DDHD1 MTAP SAAL1 HIBCH LCORL EXOC2 MAP4K3 ATAD2 ZMYM2 SSBP2 ARHGAP5 CNOT4 SLFN13 ZBTB20 PHTF2 TBC1D2B SRBD1 USP25 PDE8A KAT6B TMEM62
Column: 41598_2023_49135_MOESM1_ESM.xlsx-lightgreen-SignGenes; 41598_2023_49135_MOESM1_ESM.xlsx-lightgreen-symbol; 41598_2023_49135_MOESM1_ESM.xlsx-lightgreen-ENSG
Caption: not identify any differentially expressed genes (DEGs) (Supplementary Materials Fig. E2 and Supplementary Data **S1**)  Supplementary Information 1

Genes (276): PPP2R1B RNF170 TNFRSF1A ZNF585A SNX27 FADD PPP2R2A ZNF576 DNAJA3 ID3 FAM217B APAF1 ZBED8L ZSCAN29 MSANTD2 PACSIN2 GTPBP3 LETMD1 OBI1 GOLPH3L MR1 RPA2 PCED1B MOB3C ZNF845 ZSCAN32 SDHAF1 HSPA1A GIMAP4 OGG1 PLEKHO2 COX15 FAM50B STAT6 YAE1 NDUFAF1 FBXO45 ARMC1 CYB561D1 GEMIN5 DUSP18 TNFSF10 GPR146 SLC26A2 DOK1 RALA CHCHD4 SPSB2 KMT5B KCTD7 CEPT1 ARHGAP25 NBR1 DENND2D UTP14C TRAF5 PCYOX1 ZNF343 ZBTB3 WDCP CHMP7 MRPS18B MRPL50 METTL25 RPAP2 C14orf119 WDR91 SMIM7 PAQR8 LFNG ZNF181 PWWP3A ZNF641 MFSD8 ZNF12 ZNF671 YWHAE SCYL3 ZNF234 CLCN3 ZNF615 IFIT2 TMEM60 DCLRE1C FAM114A2 ANKEF1 ZNF217 SPEF2 TRIP11 GGPS1 BLOC1S3 MRFAP1L1 XKR8 MTMR10 SLC24A1 MSANTD4 TUBE1 TTC9C RNPC3 MID1IP1 TPM1 BTN3A3 VPS33A PNPO YTHDF3 PSMB5 SPIN1 DNAAF10 KBTBD7 AREL1 ZNF445 ZFP90 MED7 GIMAP7 PPP1R8 MMAA TP53RK ZNF417 BCDIN3D TIMM10B SNX20 CISD1 TSEN54 WDR5B TIMM8B CLTA PVRIG FHIP1B NUAK2 GIMAP5 CEP85 CASP10 BOD1 TRMT13 DNAJC16 HOOK2 ANAPC7 SLC26A11 ZNF84 RBM45 ZNF785 LRIF1 ZKSCAN5 GSKIP ZNF626 RAE1 ZNF540 ZNF570 CCDC127 ZNF559 ZSCAN26 MED8 CHAMP1 ZNF264 TLR1 NAPEPLD DCAF7 ZNF747 LIPT1 PPAT RIOX2 EBLN2 PHF23 TMEM186 RPP25L GIMAP6 KIFBP ASTE1 SERPINB9 MTNAP1 CSE1L GNAI3 TMEM184C ATP6V0A1 PAPOLG METTL13 PAXBP1 PSAT1 DLG4 ACTL6A TMEM204 MOSPD2 CBY1 NPHP3 ALG9 CHTOP EIF4E GIMAP8 ORMDL2 TRMT1L METTL21A TGFBR1 CAPN10 CCDC30 SFT2D3 AMIGO1 TAPBPL ZNF420 CCDC117 TBC1D20 RAB39B TNFSF14 PPM1K RNASEL MRPL51 B3GALT4 TAF5 TMEM168 PRAG1 POFUT4 PIK3CB MKKS GDF11 TRAPPC4 CSTF2 RPP38 FANCF HACD3 KBTBD6 SFXN2 PAFAH2 MAPDA MED31 MSANTD7 TSEN34 TWNK ZNF397 NUP50 GRAP2 ZNF780B ZNF606 HLTF TMEM187 ZNF33B ZNF595 ZNF232 GTF2E1 TMIE INIP ZFP62 RTP4 GIN1 CCDC15 LBH TTI2 PPIL1 ZNF780A SHQ1 SACM1L POP1 BOLA1 HEATR5A ZNF74 CPSF2 LRRC69 YWHAG MRPL35 TIA1 PREPL EFTUD2 ZCCHC10 CYB5R1 SLC5A3 ZNF786 RSPRY1 PEX11B MED28 TFCP2 PREB RXRA NOP2 GIMAP1 KIN NUP43 VEZF1 OTUD3
Column: 41598_2023_49135_MOESM1_ESM.xlsx-purple-SignGenes; 41598_2023_49135_MOESM1_ESM.xlsx-purple-ENSG
Caption: not identify any differentially expressed genes (DEGs) (Supplementary Materials Fig. E2 and Supplementary Data **S1**)  Supplementary Information 1

Genes (276): ARHGAP25 LETMD1 MR1 PPP1R8 TAPBPL TRAPPC4 PAXBP1 ZCCHC10 ZNF570 PSMB5 NDUFAF1 ZNF626 MRFAP1L1 PLEKHO2 GPR146 DNAAF10 TRIP11 RXRA POFUT4 ZNF264 DUSP18 NUP43 BOLA1 DNAJA3 ZKSCAN5 TRMT13 INIP MSANTD4 KIN SERPINB9 METTL25 ZNF785 TSEN54 OBI1 ANAPC7 ZSCAN32 GIMAP5 ZSCAN26 CSE1L SACM1L ZBTB3 PPP2R1B FAM217B CEP85 MRPL35 BTN3A3 MRPS18B APAF1 ZNF181 ZNF780A CLTA CPSF2 ACTL6A CHAMP1 RNASEL RAB39B TGFBR1 ZNF615 MMAA ID3 GIMAP8 METTL13 FBXO45 ANKEF1 CHTOP LIPT1 MAPDA CHMP7 VEZF1 SNX20 PVRIG ZFP62 CCDC117 METTL21A NUP50 TMIE AREL1 SMIM7 DLG4 GIMAP4 RAE1 HSPA1A TTI2 PREB XKR8 KCTD7 YAE1 SHQ1 MRPL51 TNFSF10 PREPL TIMM8B NAPEPLD RPP25L SLC26A11 YWHAG VPS33A RPAP2 WDR91 STAT6 ZNF845 ZNF595 CLCN3 TBC1D20 PIK3CB BLOC1S3 PNPO RBM45 MTNAP1 ZNF74 PAQR8 ZSCAN29 TMEM204 MOSPD2 PEX11B CYB5R1 DOK1 ZNF780B PPIL1 CBY1 SLC5A3 ALG9 ZNF12 NPHP3 GTPBP3 MFSD8 RPA2 CCDC15 FHIP1B PHF23 TPM1 GOLPH3L TAF5 GRAP2 COX15 LFNG GIMAP7 ZNF540 TWNK ZNF217 HACD3 ZNF786 ZNF232 TMEM186 SPSB2 C14orf119 MED31 MID1IP1 EFTUD2 AMIGO1 LRRC69 TTC9C RIOX2 DCAF7 RTP4 ZNF606 CCDC30 PCYOX1 RALA GIMAP1 ARMC1 LRIF1 GEMIN5 RSPRY1 ZNF585A ASTE1 LBH TSEN34 PWWP3A GSKIP MRPL50 POP1 TRMT1L HOOK2 TUBE1 SCYL3 MKKS SFT2D3 NUAK2 ATP6V0A1 PACSIN2 CEPT1 PPAT TMEM184C TMEM187 MED7 HSPA14 TRAF5 SPIN1 SNX27 RNF170 EBLN2 YTHDF3 GIMAP6 PPM1K KBTBD7 FAM114A2 SPEF2 SFXN2 CSTF2 MSANTD2 SLC24A1 CISD1 SDHAF1 MED28 TIMM10B ZNF33B YWHAE ZNF641 PSAT1 ORMDL2 HLTF CCDC127 RNPC3 PAPOLG TP53RK ZNF234 MTMR10 TLR1 PAFAH2 FAM50B WDR5B OTUD3 IFIT2 HEATR5A TFCP2 WDCP KIFBP EIF4E FANCF CYB561D1 TNFRSF1A CASP10 DNAJC16 PPP2R2A ZNF576 BOD1 KMT5B PCED1B GTF2E1 TMEM168 NBR1 NOP2 BCDIN3D DENND2D PRAG1 ZNF445 MED8 MOB3C ZNF559 ZNF397 TMEM60 UTP14C GDF11 ZNF417 CHCHD4 OGG1 TIA1 GNAI3 SLC26A2 FADD GGPS1 ZNF671 ZNF747 ZFP90 GIN1 TNFSF14 KBTBD6 ZNF343 B3GALT4 ZBED8L ZNF420 CAPN10 DCLRE1C RPP38 ZNF84
Column: 41598_2023_49135_MOESM1_ESM.xlsx-purple-symbol
Caption: not identify any differentially expressed genes (DEGs) (Supplementary Materials Fig. E2 and Supplementary Data **S1**)  Supplementary Information 1

Genes (719): KDM3A ERLIN1 GEMIN6 DAP PARP4 WDR89 TMED9 PPARD GCSAM HMGA1 NR3C2 ALKBH2 HS2ST1 ZCCHC14 HNRNPC SMARCAD1 GTF2H3 LPAR6 DHX38 KLF13 KLHDC3 TSPAN14 CCZ1 PLGRKT PI4KB AHSA1 SLC35A2 AKT1 UIMC1 BCL7B MICA PIEZO1 ADH5 MSMO1 IRF2BPL MXD1 ABHD17A RBMXL1 ACSM3 RPLP1 ZNF831 TMPO ABHD3 FAM78A PSMB8 KLHL7 WNT10B DTD2 MTERF3 NCAPG2 TRPC4AP SDHD POLR2B SETD3 SCML1 ATP10A MBD6 TRAF7 CFL1 PARP12 NIP7 TRMT112 CCT7 LMNA NCSTN INTS5 IRF4 CALR CAPZA1 NFS1 DHX16 UEVLD ZNF146 CLPTM1L RBM18 LAMTOR3 PYCR2 BTBD2 MAX INTS8 DUS3L CRTC2 SULT1B1 RAB14 PRMT6 NUP188 ANKRD40 FH TCAF1 CDCA4 RPLP0 CDK6 C4orf33 HSH2D CHD4 PRPSAP2 PHF8 USP21 TSPYL4 LRRC8C THAP4 NSMAF OAZ1 ABL1 PRKCD RNF166 LARP4B KMT2D SLC25A5 CTSL RNF14 ZNF100 GFOD2 MYL12B SREBF1 ELP5 FOXK1 POLR2H NBPF20 RUVBL1 XIAP CTDP1 GABPA HAUS4 YIPF2 NDUFB3 DNAAF5 NR1D1 ZNF280B NUDCD2 HDHD5 ZNF681 CNOT8 HMCES PAFAH1B1 ZFP36 RGP1 OPN3 MMUT ARL6IP6 CSRNP2 NGLY1 COA4 HKDC1 TP53I13 EMC6 GNG7 GLRX2 ARHGEF1 GPR132 EIF2AK3 DHX8 TMSB10 NDUFA8 TSEN15 DERA RUFY1 SEPHS2 RPL18A MRTFA CPOX SDF2 ATAD1 POC5 UTP6 BICDL1 ATP5PD ZNF22 STXBP3 ISCU ALKBH5 FBLN5 VPS72 TRIM62 PIP4K2C CDC123 HIP1R DTD1 GPN1 CNPY4 IGF2R CSTF3 SMIM15 RFX5 LTO1 BNIP1 TDRD7 PREX1 PSMD9 HERC5 PATL1 ZBP1 TRIM22 CMPK2 BCCIP RCC1 HDGF SKP2 LZTFL1 ASF1A PRDX3 CASP3 MRPL13 RUSF1 UBA2 ACTR5 RRN3 GPR183 ATG2B THOC3 PAPSS1 TAB2 TTPAL EIF1AD RPL19 CMC1 TMEM128 ABI1 IRAK4 SLC9A1 RAB28 SVBP SLC25A16 ABCC1 ITPR3 ACSL6 CPSF4 MAT2B COQ5 GPR174 LLGL1 UFSP2 HADH CPEB2 PPA2 PIM2 RNF126 SAMD1 ARF1 C1orf174 GRB2 PTGER2 EIF4B TMED4 TMBIM1 WDR36 ASB6 EIF4A3 MIER3 HOXB4 PPIL3 PLSCR1 RAB35 BUD31 SIKE1 SDHC MYL12A CENPV RAB8B TRABD TRIM59 FERMT3 COX8A SAE1 EBPL RGCC CHST2 PPP4C RNF130 SLC25A42 MAN1A1 TMEM116 POLR2M MPG FAM20B C1GALT1C1 NIPSNAP1 SETD1B CD200R1 TMEM14C LIN7C FAM220A CAPZB ECD UNK SIRT1 GTF3C1 PITPNC1 TRAFD1 ZNF518B SELENOI GON7 SCMH1 SH3YL1 SYNM NEMP1 FBXO46 CARD11 SLC35B2 VPS11 ARHGEF9 ATG16L2 ISCA2 GABPB1 TOMM40 FKBP11 MRPL16 S1PR1 INTS6L RABL3 SAMTOR CMTR1 KLC1 SGPL1 MOGS TNPO3 MAGOH ACYP2 ZNF592 SFT2D1 C17orf75 ZDHHC8 LRIG2 IMPA1 CERS2 KANK1 PUDP ZNF513 CTBP1 KLF11 SUSD6 MYB ELOA PI4K2A PCID2 LY9 FCHO1 SEL1L3 ATP6V0A2 AQP3 CYB5A SLC39A9 RNF125 PLP2 CD47 KATNB1 PHF12 ZNF227 RPS6KA3 NUP205 ACADVL SPTLC1 STK38L VOPP1 EMP3 HOXB2 ALDH6A1 HNRNPK PPP1R35 TMEM69 CALHM2 PBX4 ZYX PIGF UNC50 SRPRA CDC23 EVI2A SEPHS1 ARPC5L ABCG1 WDTC1 MANF LIX1L OAT EIF5A ZNF506 NEU3 SLC39A13 RECK LRRC41 HMGB2 TICAM1 EDEM1 LTAP1 DRAP1 NCAPD2 RGL4 KIAA0040 DPM1 MRPL39 TMEM218 EIF2D CCDC28A KCTD12 STAT5A MAPK7 AIDA RAP2A CCDC6 MTA1 UVSSA PDHB LSM8 DAPP1 ABI2 CDK9 ALKBH6 DDX23 MRI1 PRIM1 MED25 POLR1H SLC35B3 FAM162A ULK3 NSUN2 FAF1 SYVN1 KLF2 APEX1 MAP2K3 PHF2 ISOC1 SLC25A12 MSH6 NCOA5 RFWD3 MTRF1 CHRAC1 TNRC6C MDH1 NUDCD1 UBA3 LMNB1 TULP4 ZNF253 ENPP4 CCDC144A GPR18 FBXL16 ZNF646 BCL2L13 B2M PRR14 ARL6IP5 PRPF8 BTF3L4 KLHL9 HPS6 TDP2 HNRNPF DPY19L4 WRAP73 DCP1B HNRNPA2B1 APPBP2 SAMD8 ZNF140 ANTXR2 PRUNE1 PPP4R2 PTPN9 PISD TMEM216 EMB METTL17 ANO6 C1RL RGS14 TMEM150A KCTD5 ADAR MCM2 CSNK1G2 SRP9 SLC40A1 FASTKD3 DTX3 GOLGA5 ZDHHC5 TMEM68 IDUA CD274 RUNX1 CBX7 ABCC10 CHST11 ADAM8 MTF1 TENT2 ZFAND3 DSN1 GTF2A1 GNB2 PTCH1 PRKAB2 DFFB ARL4C OSTC UNC119 ZNF107 CDK7 NPAS2 GTPBP2 NMI LDB1 CD40LG KANSL2 VPS37B MRPL17 CRK RASSF3 TSC22D4 BIN1 SGSH BRF2 CD48 SDHB MCMBP HMG20B LAPTM4A JKAMP LZTS2 ERGIC2 SERINC1 UMPS PPIB ARL8A MTMR1 PAM ADSS2 SGCB SENP5 MRPL33 DESI2 MORC2 QTRT2 LRRC8A RPL23A TAP2 APH1A ZSCAN25 TACC3 PAN2 COPB1 DERL1 CORO1A PPTC7 MUS81 BUD13 KCTD13 TBC1D23 MAP2K1 INPP5E ABT1 PDE4B RFC5 LYPLAL1 GPA33 ENTR1 NUDT21 KDM6B DNAAF2 PDCD6IP GMEB2 SS18L2 TMEM129 CC2D1B FOXJ2 ICMT RCC2 SCRN3 PPP3R1 TWF2 TM7SF3 PDCL3 GSPT2 TARDBP NFYA NR1H2 MYH9 ARAP1 EED CREG1 NUP42 ZDHHC12 FAM120A DCK MT2A ATP11B ELOC MDFIC MAPK9 RFK FLI1 SLC35A5 ELK1 HSCB STX4 TMED7 SNTB1 CHST14 LST1 FSBP NBPF11 MANBA TRUB1 H2AC6 TBL1XR1 AMY2B TARS2 AMN1 MTLN GLIPR1 KHDC4 CRAMP1 C9orf72 IPMK ACTN4 KIAA2013 TMEM33 PAIP2 ZNF516 ADD1 HAPSTR1 RGMB SNX1 GTF3C4 PCNA ZNF700 NIFK SCRIB EFCAB14 SIRAL2 UBALD2 UBR1 PEX3 MB21D2 LIMA1 MAD2L1BP RAD23A PNMA1 RINL LENG1 TMEM43 GPR171 COMT ST6GALNAC1 DUSP7 TRANK1 CSK RBM15B CASP8 DPH5 KGD4 RNPEP FMC1 SET ARMC8 SEC24C CUL4B WDR5 UCKL1 CROCC EXT2 TRPT1 EXOSC3 CIAO2B G3BP1 AFTPH MRPS22 DEF8 AMMECR1L TM9SF2 WIZ ASCC2 DHX35 PIAS4 VWA5A FOXK2 TMEM154 FBXO38 C2CD5 BAG3 RNF146 CHUK SLAMF6 CSTB AXIN2 TNFSF12 SEC22B POLG2 PALB2 PIM1 KBTBD2 SMIM30 COPS7A BCL2L11 LSM4 DDX43 PPP1R16B NELFCD ATG13 GSK3B PHC3 COPS3 MBNL3 IARS2 TMEM38B DIPK2A MAGEH1 ATL2 C5orf15 ST6GAL1 TMEM101 LASP1 RAB10 HLA-F
Column: 41598_2023_49135_MOESM1_ESM.xlsx-brown-SignGenes; 41598_2023_49135_MOESM1_ESM.xlsx-brown-ENSG
Caption: not identify any differentially expressed genes (DEGs) (Supplementary Materials Fig. E2 and Supplementary Data **S1**)  Supplementary Information 1

Genes (721): SLC25A16 PRMT6 TMBIM1 MDFIC AMMECR1L MBNL3 PTPN9 LRIG2 PAM LLGL1 SRP9 PIGF PIM2 KGD4 C1GALT1C1 ZNF117 PHF2 CD40LG ZNF681 ZBP1 HNRNPF RASSF3 UIMC1 PARP4 HMGA1 TRIM62 DPH5 ZNF592 DESI2 CYB5A LSM4 TBC1D23 CDK6 SCRN3 MXD1 SMIM30 WNT10B ABI2 HDHD5 SETD1B WDR36 RAB35 CALHM2 ADSS2 CDC23 ELOC RAB10 UMPS ELOA IPMK CCT7 ARL6IP6 ZNF227 UBALD2 KIAA2013 PPP3R1 TSPYL4 ARMC8 TRAFD1 SAMD1 LTO1 DPY19L4 HADH EED RECK TULP4 PISD ULK3 PPP4C PAIP2 NCAPG2 RNF14 SNTB1 AFTPH MYB CCZ1 ATP5PD PHC3 KLHL9 CSK DDX23 FERMT3 FAM78A ACYP2 TMEM38B CD48 COX8A DAPP1 ASF1A GABPB1 GEMIN6 ARHGEF1 AHSA1 ITPR3 PCID2 MUS81 PIP4K2C MAP2K3 DNAAF2 MAPK7 SEC22B RINL ISOC1 CREG1 MANBA ZNF513 ADAM8 HNRNPK CPSF4 MBD6 H2AC6 DRAP1 PRUNE1 DCP1B MRPL17 DAP RNPEP PRR14 MTRF1 BUD13 NR1H2 LIMA1 SEL1L3 BUD31 RGMB UBA3 MRPS22 ANKRD40 FBXO46 DTD2 POC5 ADAR MYH9 CROCC ABCG1 GSPT2 HKDC1 RUNX1 MRTFA SMARCAD1 FAM220A ZNF700 ZNF280B MRPL13 KCTD12 SGCB CNOT8 CHD4 RPL19 ATG13 PAFAH1B1 ZDHHC12 RFX5 EIF5A RNF125 SAMD8 KANSL2 CASP8 ARL6IP5 BAG3 ARF1 KANK1 MCM2 TMED9 EIF1AD SFT2D1 HOXB2 DSN1 NR1D1 PIAS4 GPR171 SLC25A5 DIPK2A GMEB2 ZNF140 UNK MRPL39 CSRNP2 TRPT1 FASTKD3 LASP1 CDCA4 UNC50 PITPNC1 NUDCD2 PSMB8 SLC39A13 APPBP2 CARD11 UBA2 CRK EMP3 SLC35A5 NUDCD1 LPAR6 ABL1 HAUS4 SGSH SETD3 COPB1 ARAP1 MRPL16 SDHC TP53I13 SCRIB EMC6 TMEM43 HPS6 STX4 NR3C2 SH3YL1 ZNF22 SENP5 ASCC2 LZTS2 RUFY1 TRABD CTBP1 POLR1H ELP5 MT2A MT-ND6 DUS3L LAPTM4A CAPZB CDK7 NIPSNAP1 YIPF2 MORC2 XIAP ZNF146 APEX1 DNAAF5 POLR2M CAPZA1 HIP1R MAGOH ZNF646 INTS6L C5orf15 MANF TARDBP PDCD6IP RFWD3 TM9SF2 HOXB4 TMSB10 PAN2 KMT2D MB21D2 PALB2 IARS2 UTP6 ST6GAL1 PUDP CHST11 CHST14 RFK MRPL33 ACTR5 PRPSAP2 IRF4 DCK SCML1 BCL7B NCAPD2 CMC1 MTF1 ADD1 GNG7 ALKBH5 AKT1 LRRC8C PRPF8 NSMAF ZYX TOMM40 CRTC2 FAM20B TMEM154 BNIP1 ZNF100 BCL2L13 ZNF518B RNF130 ELK1 CERS2 MAD2L1BP FAM120A CASP3 LSM8 SET HLA-F ARHGEF9 PI4KB CCDC144A C17orf75 IRF2BPL CSTF3 MTMR1 AIDA SIRT1 TMEM69 CHRAC1 ISCU TRMT112 MAGEH1 NDUFB3 APH1A CNPY4 CPOX NIFK POLR2H ASB6 WDR5 PRKCD PEX3 CORO1A SUSD6 TARS2 KLC1 RGCC TM7SF3 CFL1 SLC9A1 ATP10A PLGRKT SULT1B1 LENG1 BRF2 USP21 DUSP7 ADH5 NUP205 SLC25A42 DDX43 EVI2A MYL12B CCDC6 HMGB2 B2M ARPC5L MCMBP KLHL7 GNB2 TMED4 RBM18 RPLP1 FBXL16 SMIM15 SRPRA TMEM116 FKBP11 CSTB ATL2 KDM3A PHF8 DHX35 PAPSS1 C4orf33 TMEM14C KLF2 KLHDC3 PRDX3 BTF3L4 POLR2B GCSAM RBMXL1 MTERF3 LMNA PRKAB2 MSH6 KCTD5 GON7 AMY2B EIF2D RAP2A PNMA1 RGL4 HS2ST1 TRIM59 LZTFL1 QTRT2 PTGER2 GPA33 TMEM33 KDM6B RPS6KA3 BIN1 KCTD13 ATG2B SS18L2 PYCR2 MICA NBPF11 ALKBH2 SIRAL2 CUL4B ZDHHC5 MRI1 ALKBH6 LYPLAL1 TAP2 SPTLC1 ATAD1 OAZ1 SNX1 KLF13 RNF146 DHX16 GPR18 KIAA0040 NBPF20 PREX1 SYNM NSUN2 ZNF506 SLC39A9 HAPSTR1 PTCH1 RPLP0 NEU3 NGLY1 JKAMP RCC2 SDF2 NUP42 SCMH1 GFOD2 COMT PPP4R2 MYL12A ANO6 LRRC8A SIKE1 RNF166 CD200R1 TICAM1 RRN3 CC2D1B DTD1 TMEM101 PI4K2A SYVN1 FAM162A FOXK2 UNC119 LTAP1 EIF4B UCKL1 RPL23A C9orf72 HDGF STAT5A MTA1 C1RL SELENOI SAE1 CIAO2B CLPTM1L ARL8A RUVBL1 HSH2D RCC1 C2CD5 RAB14 ALDH6A1 HSCB HMG20B EXT2 SAMTOR VPS11 PPP1R35 SLC35B2 ATG16L2 RFC5 CMPK2 PHF12 PPIB PSMD9 KHDC4 THAP4 GPR183 RBM15B ECD PATL1 CTDP1 PCNA METTL17 PDCL3 WDTC1 S1PR1 ANTXR2 BICDL1 SEPHS2 HMCES IRAK4 DPM1 TENT2 ENPP4 PPTC7 TDRD7 INPP5E OPN3 ACADVL GPR132 GRB2 SEPHS1 CRAMP1 ERGIC2 ISCA2 CHST2 ST6GALNAC1 GTF3C1 IMPA1 VPS72 COA4 STXBP3 RPL18A DERA PDE4B TMEM129 PBX4 DTX3 ABT1 LRRC41 TMEM128 BCCIP RNF126 EIF2AK3 MAPK9 COQ5 G3BP1 MPG THOC3 ATP11B ABCC10 OSTC FBXO38 TMEM68 WDR89 NCOA5 VWA5A BCL2L11 LARP4B HNRNPA2B1 SDHB UBR1 MMUT LDB1 ATP6V0A2 IGF2R UFSP2 RAD54B TMEM216 TNRC6C C1orf174 MAN1A1 SREBF1 IDUA ABHD17A SLAMF6 INTS8 TTPAL TMED7 NMI TBL1XR1 ERLIN1 TNPO3 NUP188 LIX1L EIF4A3 GABPA CALR ABHD3 GPN1 TRANK1 TMPO ZNF253 MAT2B WIZ ARL4C RUSF1 TSPAN14 FBLN5 UVSSA NUDT21 SLC35B3 TACC3 SERINC1 KLF11 NCSTN PIM1 RGP1 CD274 CSNK1G2 AQP3 CD47 CTSL EXOSC3 FAF1 TAB2 NELFCD RAB8B ENTR1 OAT PPP1R16B ACTN4 FOXK1 MAX FOXJ2 FCHO1 NPAS2 CMTR1 NFS1 GSK3B SDHD ZSCAN25 COPS3 TSC22D4 CENPV GTF2A1 CDC123 CPEB2 GLIPR1 FMC1 LIN7C PLP2 LST1 SLC25A12 ACSM3 COPS7A MED25 RAB28 ZCCHC14 PDHB MAP2K1 DFFB ZFAND3 ABCC1 VPS37B CDK9 ACSL6 ZNF516 CHUK GPR174 GLRX2 TRIM22 TMEM218 GTF2H3 EFCAB14 RGS14 MIER3 RABL3 LY9 SKP2 DHX8 TSEN15 DERL1 LMNB1 STK38L VOPP1 EMB SGPL1 INTS5 TRPC4AP GOLGA5 DHX38 GTPBP2 HNRNPC PPA2 MDH1 LAMTOR3 TMEM150A SLC40A1 KATNB1 PRIM1 SEC24C TWF2 ICMT TRAF7 EBPL CBX7 ABI1 ZFP36 SVBP NEMP1 MSMO1 MTLN AMN1 TNFSF12 NIP7 NFYA PLSCR1 CCDC28A AXIN2 RAD23A BTBD2 ZNF107 ZNF831 GTF3C4 FH KBTBD2 UEVLD DEF8 MOGS POLG2 WRAP73 NDUFA8 PPIL3 PIEZO1 TRUB1 SLC35A2 ZDHHC8 TDP2 HERC5 TCAF1 EDEM1 FLI1 PPARD PARP12
Column: 41598_2023_49135_MOESM1_ESM.xlsx-brown-symbol
Caption: not identify any differentially expressed genes (DEGs) (Supplementary Materials Fig. E2 and Supplementary Data **S1**)  Supplementary Information 1

Paper: PMC10739740 (part 2 of 5)
